Gene lists read by software from the paper's tables and supplementary files (Rummagene). Names were converted to human gene symbols, whatever the organism studied; row order is not kept.

Genes (8): F9, F2, F10, F7, ATP5PF, F8, F5, F3
Column: 11356_2021_Article_14738.nxml--Code
Caption: Initial GC/ECNI-MS screening of the swordfish muscle samples (n=**1**)  Concentrations of HNPs and anthropogenic POPs (ng/g lw) in the muscle of swordfish (n=10) from the Seychelles waters in the Western Indian OceanF1F2F3F4F5F6F7F8F9F10Range in malesRange in femalesRangeMedianMean

Paper: PMC8494675
